Gene lists read by software from the paper's tables and supplementary files (Rummagene). Names were converted to human gene symbols, whatever the organism studied; row order is not kept.

Genes (167): ADAMTS9 AASS SPARC RRAGB ADGRG2 AFMID DCSTAMP H1-4 PYCR1 ST7L IFIT1 RGS14 SLC7A2 LUM PCDHB11 SERPINB2 TUBB4A FAM13B BATF3 CARMIL3 MSMO1 LPIN1 ESRP1 SSPN PECAM1 GRB7 ALDH1L2 ADORA2A IQCK ZFP3 ETFRF1 KMO CYCS CDH4 HSD17B11 DNAJC12 DDIT4 COL12A1 DCAF16 TPPP SYT4 SLC1A4 EDIL3 ACSS2 RPL23A CFAP73 TXNIP UBE2D3 TRIB3 SDS MAPK4 FCGBP EVI2A NOTCH3 SMAD9 DHRS3 KLHDC8B WFDC2 EXOG PKD2L1 KIAA1958 PUSL1 COL3A1 IYD CALB1 PARP8 DR1 FGFR4 CXCR4 TSPAN1 PIGZ ACAD10 UNC5CL DDC SC5D SLC44A4 SMIM14 ASNS ARL6 IRF8 FAM131A PSPH FOXO4 SLC7A7 BTBD19 LGR6 ZBTB20 PKIB LMO2 CTSK PCK2 PNRC1 EIF4E3 SCD RPL36A SEC22C SH3BGRL MC1R YPEL1 STARD8 WFIKKN1 IDI1 KLF11 ELMOD2 YPEL3 RIMS3 PSAT1 SREK1IP1 GAS2 CCDC69 MMP13 MAP9 VLDLR INSIG1 BMF CSF2RA PIGA PHYHD1 TDRP INHBE SYN2 EPOR MMP1 EGR1 ST3GAL5 CLDN2 ANGPTL8 GJA1 SLC5A2 CHAC1 MISO1 GLCCI1 PACSIN1 PADI4 CCNG2 FGF13 ANKRD37 RASSF4 SLC7A11 QPRT SHANK2 SELENOV C3 DLX2 SLC34A2 RAB33A HDAC9 ZACN GCNT1 IL6R PIK3CD DBP MRRF LCORL FOXN3 FZD2 AOAH IGFBP3 REP15 HMGCS1 FGF21 FGGY SAMD11 CCT6B TIMM10B SNED1 SYNGR4
Column: peerj-07-8098-s003.xlsx-Sheet1-Symbol
Caption: these, 175 genes were up-regulated and 48 genes were down-regulated (Figs. 2A and 2B; **Table S1**)  Differentially expressed genes (DEGs) in MDBK-GFP-E5 group compared with MDBK-GFP group  Click here for additional data file

Genes (62): EVI2A PNRC1 MSMO1 SMIM14 MC1R IL6R SLC7A7 CLDN2 BATF3 SYT4 EGR1 CFAP73 RGS14 CCNG2 DCSTAMP CHAC1 FGFR4 TSPAN1 SPARC DR1 ACSS2 PECAM1 AOAH QPRT MRRF INSIG1 ESRP1 PIK3CD ST3GAL5 TUBB4A YPEL3 YPEL1 KLHDC8B ELMOD2 PACSIN1 SEC22C IQCK GAS2 ANKRD37 SH3BGRL GJA1 EIF4E3 GRB7 PYCR1 FGF13 DBP PSPH SLC1A4 PSAT1 GCNT1 LCORL CCDC69 DDIT4 TXNIP PUSL1 CTSK LUM ARL6 ACAD10 KLF11 CARMIL3 IRF8
Column: peerj-07-8098-s005.xlsx-Sheet1-Unnamed_4
Caption: used for constructing the miRNA-gene regulatory network in E5 over-expressing MDBK cells (Fig. 4; **Table S3**)  Differentially expressed miRNAs and mRNAs with reverse expression used for constructing miRNA-mRNA regulatory network  Click here for additional data file

Paper: PMC6876490
